Paper: PMC8842133
Gene lists read by software from the paper's tables and supplementary files (Rummagene). Names were converted to human gene symbols, whatever the organism studied; row order is not kept.

Column: zsab226_suppl_supplementary_materials.docx-0-Unnamed_0; zsab226_suppl_supplementary_materials.docx-1-Unnamed_0; zsab226_suppl_supplementary_materials.docx-2-Protein; zsab226_suppl_supplementary_materials.docx-4-Unnamed_0; zsab226_suppl_supplementary_materials.docx-5-Unnamed_0
Caption: causal diagram depicted in a directed acyclic graph (DAG) using the application DAGitty (www.dagitty.net; **Supplementary Figure S1**)  Click here for additional data file
Genes (17): ADM, CCL15, CTSD, CTSZ, FABP4, FAS, FGF21, FGF23, HAO1, HSPG2, IGFBP7, LEP, PRSS8, RARRES2, SERPINE1, SPON2, TNFRSF1A

Column: zsab226_suppl_supplementary_materials.docx-3-Unnamed_0
Caption: causal diagram depicted in a directed acyclic graph (DAG) using the application DAGitty (www.dagitty.net; **Supplementary Figure S1**)  Click here for additional data file
Genes (10): ADM, CCL15, FABP4, FAS, FGF21, LEP, RARRES2, SERPINE1, SPON2, TNFRSF1A

Column: zsab226_suppl_supplementary_materials.docx-6-Unnamed_0
Caption: causal diagram depicted in a directed acyclic graph (DAG) using the application DAGitty (www.dagitty.net; **Supplementary Figure S1**)  Click here for additional data file
Genes (14): CCL15, CTSD, CTSZ, FABP4, FAS, FGF21, FGF23, HAO1, HSPG2, IGFBP7, LEP, RARRES2, SPON2, TNFRSF1A

Column: zsab226_suppl_supplementary_materials.docx-7-ADM
Caption: causal diagram depicted in a directed acyclic graph (DAG) using the application DAGitty (www.dagitty.net; **Supplementary Figure S1**)  Click here for additional data file
Genes (83): ALCAM, ANGPTL1, ANGPTL7, ANPEP, BAG6, BMP6, CCL15, CCL16, CCL2, CCL3, CD79B, CDH5, CDHR5, CEACAM8, CLMP, CLSTN2, CNTN1, COL1A1, CPA1, CPB1, CSTB, CTSD, CTSZ, CXCL16, DLK1, EGFR, FABP2, FABP4, FAM3C, FAS, FCRL1, FGF21, FGF23, GDF15, HAO1, HAVCR1, HSPG2, IDUA, IGFBP1, IGFBP2, IGFBP7, IL18BP, IL2RA, IL36R, IL6, KITLG, KLK6, LEP, LPL, LRIG1, MEPE, MMP7, PARP1, PCSK9, PDCD1LG2, PECAM1, PGF, PGLYRP1, PI3, PLAUR, PON3, PRSS8, RARRES2, SELP, SEMA3F, SIGLEC7, SPON2, SUMF2, TEK, TFF3, TFPI, TNFRSF10A, TNFRSF10B, TNFRSF11A, TNFRSF11B, TNFRSF13B, TNFRSF14, TNFRSF1A, TNFRSF1B, TNFSF13B, TRAP, TREML2, TSHB
